Paper: PMC10976681
Source: Rummagene, which extracts columns of genes from supplementary tables. Genes are given as human symbols even where the study used another organism, and not in the table's order.

Column: 13073_2024_1300_MOESM1_ESM.pdf-4-Union_of_overlapped_DEGs_clustered
Genes (10): CCL3 CXCL8 FOSL2 G0S2 IFNGR1 MT2A PPP1R15A SGK1 TGIF1 VPREB3

Column: 13073_2024_1300_MOESM1_ESM.pdf-5-STX7
Genes (20): ADA2 APOBEC3G BST2 CAPG FCGR3A FPR1 GIMAP2 GIMAP4 ITGA4 LGALS1 LGALS2 LGALS9 MNDA MS4A6A NAGK RABGAP1L RGCC SP110 TCL1A TNFSF13B

Column: 13073_2024_1300_MOESM1_ESM.pdf-7-Unnamed_0
Genes (8): CUX1 HMGB3 KLF11 MYBL2 PAX5 RUNX2 TCF7L2 YY2

Column: 13073_2024_1300_MOESM2_ESM.xlsx-Table_S3-Cell-type-specific_T1D_DEGs_q_value_0_1_and_Fold_change_log2_1_3
Genes (1608): AAK1 AAMP ABCA1 ABCB1 ABCE1 ABHD14B ABHD5 ABI3 ABL2 ABRACL ABTB1 ACAP1 ACAT1 ACSL1 ACSL3 ACTB ACTG1 ACTR1A ACTR2 ACTR3 ADA2 ADAM10 ADAM19 ADAM28 ADAM8 ADAR ADD3 ADGRG1 ADI1 ADISSP ADK ADM ADRM1 ADSS2 AFF3 AFF4 AGFG1 AGTRAP AHNAK AIF1 AIP AKAP13 AKAP8 AKAP9 AKNA AKR1A1 AKR1B1 ALDH1A1 ALDH2 ALOX5 ALOX5AP AMPD2 ANAPC13 ANAPC15 ANAPC16 ANAPC5 ANKRD11 ANKRD28 ANKRD44 ANP32A ANP32B ANXA1 ANXA11 ANXA2 ANXA2R ANXA4 ANXA5 ANXA6 AOAH AP1G1 AP1S2 AP2B1 AP2M1 AP2S1 AP3B1 AP3S1 APBB1IP APLP2 APMAP APOBEC3A APOBEC3C APOBEC3G APOL3 APRT AQP3 AREG ARF1 ARF4 ARF5 ARF6 ARHGAP15 ARHGAP24 ARHGAP30 ARHGAP4 ARHGAP45 ARHGAP9 ARHGDIA ARHGDIB ARHGEF1 ARID4A ARID4B ARID5A ARL4C ARL5B ARL6IP4 ARL6IP5 ARPC1B ARPC2 ARPC3 ARPC4 ARPC5 ARPC5L ARPP19 ARRB2 ARRDC3 ASAP1 ASB8 ASGR1 ASH1L ASNSD1 ATF4 ATF6B ATG14 ATG3 ATM ATOX1 ATP13A3 ATP1B3 ATP2B1 ATP5F1C ATP5F1E ATP5IF1 ATP5MC1 ATP5MC2 ATP5MF ATP5MK ATP5PD ATP5PF ATP6AP2 ATP6V0B ATP6V0D1 ATP6V0E1 ATP6V1E1 ATP6V1F ATP6V1G1 ATRX ATXN7 AURKAIP1 B2M B3GNT5 B3GNT7 B4GALT1 BABAM1 BACC1 BACH1 BAG6 BANF1 BANK1 BAX BAZ1A BCAP31 BCAS4 BCL11A BCL11B BCL2A1 BCL2L11 BEX3 BHLHE40 BIN1 BIN2 BIRC2 BIRC3 BLNK BLOC1S1 BLOC1S2 BLVRA BLVRB BNIP3L BRD1 BRIX1 BRK1 BROX BSDC1 BSG BST1 BST2 BTG1 BTG2 BTK BTN3A2 BUD23 BUD31 BZW1 C12orf75 C16orf54 C19orf38 C1QA C1orf162 C1orf21 C1orf56 CACUL1 CALM2 CALM3 CALR CAMK4 CAMLG CANX CAP1 CAPG CAPZA1 CAPZB CARD16 CARD8 CASP1 CAT CBX6 CCDC107 CCDC124 CCDC137 CCDC167 CCDC174 CCDC186 CCDC69 CCL2 CCL3 CCL3L1 CCL3L3 CCL4 CCL5 CCL7 CCM2 CCND3 CCNDBP1 CCNL1 CCNY CCR7 CCT5 CCT7 CCT8 CD14 CD160 CD163 CD164 CD19 CD1C CD2 CD22 CD27 CD28 CD300A CD302 CD320 CD36 CD37 CD3D CD3E CD3G CD4 CD47 CD48 CD5 CD52 CD53 CD55 CD59 CD63 CD69 CD7 CD74 CD79B CD82 CD8A CD8B CD9 CDA CDC37 CDC40 CDC42EP3 CDC42SE1 CDC42SE2 CDC50A CDCA7L CDK11A CDK2AP2 CDK5RAP1 CDK5RAP3 CDKN1B CDKN1C CDV3 CEP95 CFAP20 CFDP1 CFL1 CFP CGRRF1 CHD6 CHD9 CHMP1B CHMP2B CHMP4B CIAO2A CKLF CKS1B CKS2 CLDND1 CLEC12A CLEC2B CLEC2D CLEC4A CLEC4E CLIC1 CLIC3 CLIP1 CLK3 CLNS1A CMC1 CNIH4 CNN2 CNOT1 CNOT6L CNOT7 CNPY3 COG3 COMMD2 COMMD5 COMMD8 COMMD9 COMT COPB1 COPS3 COPS6 COPS8 COPS9 COPZ1 CORO1A CORO1B CORO7 COTL1 COX11 COX17 COX20 COX4I1 COX6B1 COX7C COXFA4L3 CPEB4 CPNE1 CPNE3 CPNE5 CPPED1 CRIP1 CSF1R CSK CSNK1A1 CSNK1D CSNK2B CSRNP1 CST7 CSTB CTDSP1 CTDSPL2 CTNNB1 CTSA CTSC CTSD CTSL CTSS CTSW CTSZ CUL5 CUTA CXCL16 CXCL2 CXCL3 CXCL8 CXCR3 CXCR4 CXXC5 CYB561A3 CYBA CYBB CYBC1 CYLD CYRIA CYSLTR1 CYTH1 DAAM1 DAD1 DBI DBNL DCAF11 DCAF7 DCP1A DCXR DDAH2 DDIT3 DDIT4 DDOST DDT DDX1 DDX17 DDX18 DDX39A DDX39B DECR1 DENND10 DERL1 DERL2 DGCR6L DGKA DGUOK DHRS3 DHRS4L2 DHRS7 DHX15 DHX29 DIAPH1 DIS3 DNAJB1 DNAJB6 DNAJC2 DNAJC3 DNMT1 DOCK2 DOCK8 DPEP2 DPM1 DPP7 DPYD DPYSL2 DRAM2 DRAP1 DSE DUSP1 DUSP10 DUSP2 DUSP22 DUSP23 DUSP4 DYNC1I2 DYNLL1 DYNLRB1 DYNLT1 DYNLT3 EAF1 EAF2 ECH1 ECHS1 EDF1 EID1 EIF1B EIF2AK2 EIF2S1 EIF2S2 EIF2S3 EIF3E EIF3G EIF3J EIF3K EIF4A1 EIF4B EIF4E EIF4EBP1 EIF4G2 EIF4H EIF5 EIF5A EIF6 ELL ELOC ELOF1 ELP2 EMB EMC6 EMC7 EML4 EMP1 EMP3 ENO1 ENTPD1 ENY2 EPC1 EPRS1 ERBIN ERGIC1 ERH ERICH1 ERLEC1 ERP29 ERP44 ESD ESF1 ETF1 ETFA ETFB ETS1 ETS2 EVI2A EVI2B EVL FABP5 FAM107B FAM120A FAM177A1 FAM76A FBXO21 FBXO7 FCER1A FCER1G FCER2 FCGR2A FCGR3A FCGRT FCMR FCN1 FCRL1 FCRL2 FCRL6 FCRLA FEM1C FERMT3 FGD2 FGD3 FGL2 FGR FHIT FIBP FIS1 FKBP1A FKBP2 FKBP3 FLNA FLT3LG FNBP1 FNBP4 FOLR3 FOSB FOSL2 FOXN3 FPR1 FSAF1 FTH1 FURIN FYB1 FYRD1 FYTTD1 G0S2 G6PD GABARAPL1 GABARAPL2 GABPB1 GADD45B GALNT2 GAPDH GAPT GCA GCC2 GCHFR GDI2 GET3 GGA2 GGNBP2 GHITM GIMAP2 GIMAP4 GLG1 GLIPR1 GLIPR2 GLO1 GLRX GMFG GNA13 GNA15 GNAI2 GNAS GNG7 GNL1 GNLY GNPTAB GOLGA4 GOLGA7 GOLGB1 GORASP2 GPR108 GPR183 GPR65 GPS1 GPSM3 GPX1 GPX4 GRK2 GRN GSAP GSDMD GSN GSTK1 GSTP1 GTF2A2 GTF2H5 GTF3A GTF3C1 GTF3C6 GTPBP4 GUK1 GZMA GZMB GZMH GZMK GZMM HACD4 HADHA HAT1 HAX1 HCK HCLS1 HCST HDAC9 HDDC2 HELZ HIF1A HIGD1A HIGD2A HLA-C HLA-DMA HLA-DMB HLA-DOB HLA-DPA1 HLA-DPB1 HLA-DQA1 HLA-DQA2 HLA-DQB1 HLA-DRA HLA-DRB1 HLA-DRB5 HLA-E HLA-F HMGA1 HMGB1 HMGB2 HMGB3 HMGN1 HMGN2 HMGN3 HMOX1 HNRNPA1L2 HNRNPA2B1 HNRNPA3 HNRNPD HNRNPDL HNRNPH2 HNRNPM HOPX HP1BP3 HPS1 HSD17B10 HSD17B11 HSH2D HSP90B1 HSPA14 HSPA4 HSPA5 HSPA8 HSPA9 HSPB1 HSPD1 HVCN1 HYCC2 ICAM1 ICAM2 ICAM3 ICOS IDH3G IFI27L2 IFI44 IFI6 IFIT2 IFIT3 IFITM1 IFITM10 IFITM2 IFITM3 IFNGR1 IFRD1 IFT20 IGSF6 IKZF1 IL10RA IL10RB IL12RB1 IL27RA IL2RB IL2RG IL32 IL4R IL7R ILF3 IMP3 IMP4 INO80D IQGAP1 IQGAP2 IRAG2 IRAK1 IRAK4 IREB2 IRF1 IRF2BP2 IRF9 IRS2 ISCU IST1 ITGA4 ITGAL ITGB1 ITGB1BP1 ITGB2 ITPRID2 JAK1 JAML JARID2 JCHAIN JMJD1C JOSD2 JPT1 JUNB KARS1 KAT6A KCNAB2 KCNE3 KCTD12 KDM5A KGD4 KIF20B KIF5B KIN KLF10 KLF2 KLF3 KLRB1 KLRC1 KLRD1 KLRF1 KLRG1 LAMTOR1 LAMTOR2 LAMTOR4 LAPTM4A LAPTM5 LARP7 LARS1 LAT2 LBH LCK LCP1 LDHA LDHB LDLR LEF1 LEPROTL1 LGALS1 LGALS2 LGALS8 LGALS9 LILRA2 LILRA5 LILRB2 LILRB3 LIMD2 LIMS1 LITAF LMAN2 LMBR1L LMNA LPXN LRCH4 LRP10 LRRK2 LSM1 LSM10 LSM14A LSM4 LSM6 LSP1 LST1 LTA4H LTAP1 LTB LUZP1 LY6E LY86 LY9 LYPLAL1 LYST LYZ M6PR MACF1 MAD2L2 MAFB MAL MAP1LC3B MAP2K7 MAP3K1 MAP3K13 MAP3K8 MAPK1 MAPK6 MAPKAPK2 MAT2A MATK MATR3 MAX MBNL1 MBP MDH1 MED30 MEF2C METTL15 METTL5 MFNG MFSD1 MGAT1 MGAT4A MGST2 MGST3 MIA3 MICOS10 MICOS13 MID1IP1 MIDEAS MIDN MIER1 MIF4GD MKNK2 MLLT3 MNDA MOB1A MPEG1 MPHOSPH10 MRPL1 MRPL11 MRPL12 MRPL13 MRPL20 MRPL22 MRPL28 MRPL32 MRPL42 MRPL44 MRPL50 MRPL52 MRPL54 MRPS10 MRPS12 MRPS15 MRPS18B MRPS21 MRPS6 MS4A1 MS4A6A MS4A7 MSN MT-CO1 MT-CYB MT-ND4 MT-ND6 MT2A MTCH1 MTFP1 MTPAP MTSS1 MVD MXD4 MYADM MYC MYCBP2 MYDGF MYG1 MYH9 MYL12A MYL12B MYL6 MYLIP MYO1C MYO1F MYO1G MZB1 N4BP2L1 N4BP2L2 NAA20 NAA38 NAA50 NAGK NANS NAP1L1 NARS1 NCF2 NCF4 NCOR2 NCR3 NDRG2 NDUFA11 NDUFA3 NDUFAF2 NDUFAF3 NDUFB1 NDUFB2 NDUFB3 NDUFB5 NDUFB6 NDUFB7 NDUFS7 NDUFV1 NDUFV2 NDUFV3 NEDD8 NEDD9 NELFE NELL2 NEU1 NEU4 NFKB2 NFKBIB NFKBID NFKBIZ NGLY1 NHERF1 NHP2 NIBAN3 NINJ1 NIPBL NKAP NKG7 NLRP1 NME3 NMT1 NOSIP NPC2 NR1H2 NR4A1 NR4A2 NRIP1 NSD3 NSMCE1 NUBP2 NUCB1 NUCB2 NUCLEOLIN NUDT1 NUP54 NUP58 NXT1 OARD1 OASL OAZ1 OAZ2 OCIAD2 OGFRL1 OPTN ORMDL1 OS9 OST4 OSTF1 OXNAD1 P2RX4 P2RX5 PA2G4 PABPC4 PAG1 PAK1 PAK2 PARL PARP1 PARP8 PARVG PASK PAXX PBXIP1 PCBP1 PCGF5 PCIF1 PCMT1 PDAP1 PDCD6 PDE4B PDE4DIP PDIA3 PDIA4 PDIA6 PDLIM5 PDRG1 PER1 PET100 PEX39 PFDN1 PFDN2 PFDN6 PFN1 PGAM1 PGK1 PHACTR2 PHB1 PHC3 PHF1 PHF14 PHF20 PHLDA1 PHPT1 PICALM PIK3CA PIK3IP1 PIK3R1 PILRA PIM1 PIN1 PIP4K2A PJA2 PKM PKN2 PLAAT4 PLAC8 PLEK PLEKHB2 PLEKHJ1 PLIN2 PLIN3 PLP2 PLPP5 PMAIP1 PNKD POLD4 POLE4 POLR2C POLR2E POLR2G POLR2I POLR2J POLR2L POLR3GL POU2F2 PPCS PPDPF PPFIBP2 PPIA PPIG PPIL2 PPIL4 PPM1A PPP1CA PPP1R14B PPP1R15A PPP1R18 PPP2R2A PPP2R5E PPP3CA PPP4R2 PPP6C PRAM1 PRDM1 PRDX1 PRDX2 PRDX3 PRF1 PRKAG2 PRKAR1A PRKCB PRKCH PRKD3 PRKDC PRKRA PRMT1 PRMT2 PRMT9 PRNP PRPF40A PRR13 PRSS23 PSAP PSENEN PSMA3 PSMA4 PSMA7 PSMB10 PSMB4 PSMB8 PSMB9 PSMC2 PSMC5 PSMD11 PSMD12 PSMD2 PSMD4 PSMD6 PSMD7 PSME1 PSME2 PSTPIP1 PTAR1 PTCD3 PTEN PTGDR PTGER4 PTGES PTGES3 PTGS2 PTMA PTP4A1 PTPN22 PTPN4 PTPN6 PTPN7 PTPRC PTPRCAP PTRHD1 PTS PTTG1IP PYCARD PYHIN1 PYM1 RAB11A RAB11B RAB11FIP1 RAB14 RAB1A RAB27A RAB2A RAB31 RAB3D RAB7A RAB8B RABGAP1L RABGEF1 RABGGTB RAE1 RALA RALGPS2 RAMAC RANGAP1 RAP1A RARA RASGRP2 RASSF1 RASSF3 RASSF4 RB1CC1 RBBP4 RBBP5 RBBP6 RBCK1 RBIS RBL2 RBM23 RBM25 RBM27 RBM3 RBM33 RBM34 RBMS1 RBMX RBPJ RCAN3 RCSD1 RECK REL RELT RENBP RER1 RESF1 RFX2 RFXANK RGCC RGS1 RGS10 RGS16 RGS18 RGS19 RHBDD2 RHEB RHOA RHOC RHOF RHOG RHOH RHOQ RICTOR RIF1 RIOK3 RIPOR2 RIT1 RLF RNASE6 RNASEH1 RNASEH2C RNASET2 RNF114 RNF125 RNF13 RNF144B RNF145 RNF149 RNF167 RNF213 RNF4 RNF5 RNPEPL1 RNPS1 RO60 ROMO1 RORA RPAIN RPL14 RPL21 RPL41 RPL9 RPLP0 RPN2 RPS17 RPS20 RPS29 RPS6KA3 RPS6KB1 RPSA RPSA2 RSRC1 RSRC2 RSRP1 RTF1 RTKN2 RTN3 RTN4 S100A10 S100A4 S100A6 S100A8 S100A9 SAFB SAMD3 SAMHD1 SAMSN1 SAP30BP SAR1A SAR1B SAT2 SC5D SCIMP SCLT1 SCNM1 SCP2 SDC2 SDCBP SDF2L1 SDHC SEC11A SEC61G SEC62 SELENOH SELENOS SELENOW SELL SELPLG SEMA6B SERF2 SERINC3 SERPINA1 SERPINB2 SERPINB6 SERTAD2 SETD2 SF3A1 SF3B6 SFT2D1 SGK1 SH2D2A SH3BGRL SH3BGRL3 SH3BP5 SH3KBP1 SH3YL1 SHKBP1 SIGIRR SIGLEC10 SIRPB1 SIRT2 SIVA1 SKAP1 SKAP2 SKI SKIL SLA SLC25A3 SLC25A36 SLC25A37 SLC25A5 SLC2A3 SLC37A3 SLC38A2 SLC3A2 SLC44A2 SLC66A3 SLC6A6 SLC71A1 SLC75A1 SLC7A7 SLCO3A1 SLFN5 SMAP2 SMC3 SMC6 SMCO4 SMIM14 SMIM7 SMNDC1 SMOX SMPDL3A SMU1 SNAP23 SND1 SNF8 SNRNP40 SNRPA1 SNRPB2 SNRPD2 SNRPD3 SNX17 SNX2 SNX29 SNX3 SNX9 SORL1 SP110 SP140 SP140L SPCS1 SPCS2 SPINT2 SPN SPOCK2 SPON2 SPRTN SPTAN1 SQLE SQSTM1 SREK1IP1 SRGN SRP19 SRP54 SRPK2 SRPRA SRSF1 SRSF10 SRSF11 SRSF7 SSBP1 SSH2 SSNA1 ST3GAL1 ST8SIA4 STAG2 STAM STAT4 STAT6 STK10 STK17B STK4 STMP1 STOM STX7 STX8 STXBP2 SUB1 SUCLG2 SULF2 SUMO1 SUN2 SUPT5H SUPT6H SURF4 SYNE2 TAB2 TADA3 TAF1D TAGAP TAGLN2 TALDO1 TAOK3 TAP1 TAPBP TATDN1 TAX1BP1 TBC1D10C TBC1D15 TBC1D4 TBCA TBCB TBL1XR1 TBXAS1 TC2N TCERG1 TCF4 TCF7L2 TCL1A TCOF1 TCP1 TDG TENT2 TENT5C TERF1 TEX264 TFRC TGIF1 THBD THBS1 THOC7 THUMPD3 TIGIT TIMM13 TIMM17B TIMM44 TIMP1 TKT TLE3 TLE4 TLE5 TLK1 TLN1 TMC6 TMED10 TMED2 TMED5 TMEM109 TMEM120B TMEM123 TMEM147 TMEM14C TMEM154 TMEM156 TMEM167B TMEM179B TMEM183A TMEM219 TMEM230 TMEM256 TMEM258 TMEM33 TMEM41B TMEM70 TMF1 TMSB10 TMSB4X TNFAIP3 TNFRSF13B TNFRSF14 TNFRSF1A TNFRSF1B TNFSF13B TNRC6A TNRC6B TOB1 TOM1 TOMM20 TOMM5 TOP1 TOR1AIP1 TPD52 TPD52L2 TPI1 TPP2 TPPP3 TPR TPST2 TRABD2A TRAF3IP3 TRAM1 TRAPPC1 TRAPPC6A TREM1 TSC22D3 TSC22D4 TSG101 TSHZ2 TSLIG1 TSPAN32 TSPO TSPYL2 TSR1 TSR2 TSSC4 TSTD1 TTC19 TTC3 TTC39C TTF1 TUBA4A TUBB TUFM TXK TXN TXN2 TYROBP U2AF1 UBAC2 UBALD2 UBAP1 UBC UBE2A UBE2B UBE2D1 UBE2D2 UBE2D3 UBE2F UBE2L6 UBL7 UBQLN1 UBXN4 UCP2 UFL1 UGP2 UPF3A UPP1 UQCR10 UQCRB UQCRC2 USP14 USP15 USP16 USP3 USP47 USP8 USPL1 UTRN UXS1 VAMP5 VAMP8 VASP VBP1 VCAN VCL VCP VEGFA VIM VMA22 VNN2 VOPP1 VPREB3 VPS13C VPS26A VPS28 VPS29 VPS35 VPS36 VPS37B VSIR WAC WAS WASF2 WASHC4 WDFY1 WDR1 WDR82 WHAMM WIPF1 WIPF2 WTAP XAB2 XCL1 XCL2 XPC XRCC5 YAF2 YARS1 YBX3 YES1 YIPF4 YIPF5 YME1L1 YPEL5 YTHDC1 YWHAB YWHAQ YY1 ZAP70 ZBED11 ZBTB1 ZBTB16 ZBTB20 ZBTB43 ZC3H8 ZC3HAV1 ZCCHC10 ZCCHC7 ZCRB1 ZDHHC12 ZEB1 ZEB2 ZFAND2A ZFAND6 ZFP36 ZFP36L2 ZNF267 ZNF274 ZNF281 ZNF292 ZNF326 ZNF331 ZNF350 ZNF385A ZNF430 ZNF706 ZNF766

Column: 13073_2024_1300_MOESM2_ESM.xlsx-Table_S4-Gene_Ontology_GO_over-representaion_results_of_T1D_DEGs_modules_p_adjust_0_05_Fig3_b
Genes (6): C2 C3 C4A C5 C6 C7
